Gene lists read by software from the paper's tables and supplementary files (Rummagene). Names were converted to human gene symbols, whatever the organism studied; row order is not kept.

Genes (38): A2M, ADIPOQ, AFM, AKR1A1, ALB, APCS, APOA1, APOC1, APOD, APOM, ARG1, ATXN3, C3, C4B, C5, CARM1, CFB, CFH, CFI, CTSG, EEF1A1, F9, FN1, GSN, HMBS, HP, IGFALS, ORM1, ORM2, PLPBP, PPP1R7, SERPINC1, SERPIND1, SERPINF1, SHBG, SNCA, TTR, VTN
Column: 41598_2023_Article_44068.nxml--Gene
Caption: The untargeted proteomics analysis identified 970 proteins in at least one DBS sample, and 7**2**  Descriptions and names of proteins that were lower (n = 18) and higher (n = 21) in the lifestyle versus control group (all 39 proteins, FDR correction, q < 0.05)APCSHPCFBF9C4BORM1C3CFIEEF1A1ORM2CFHCTSGAFMVTNFN1SERPIND1SERPINF1C5PPP1R7CARM1APOA1GSNAKR1A1SERPINC1HMBSPLPBPTTRSNCAARG1A2MALBAPOMAPOC1ATXN3APODIGFALSIGHMSHBGADIPOQ

Paper: PMC10550951
